Gene lists read by software from the paper's tables and supplementary files (Rummagene). Names were converted to human gene symbols, whatever the organism studied; row order is not kept.

Genes (175): DAO, AHCY, TGM2, STAT5B, IGF1R, FRK, BRK1, ATP6V1E1, FN3KRP, CASKIN2, CLTC, IAH1, PTER, LPP, GALM, CDH1, CRYL1, AKR1A1, PTPRK, ACOX2, WASL, ACAD10, EGFR, PKM, DCXR, PTTG1IP, ANKAR, NIT1, BCAR1, SDC4, ARHGAP35, MSN, PPA1, TIE1, HDLBP, FKBP1A, CDCP1, CROT, ARRB1, VDAC1, SLC25A4, VASP, TXNRD1, ACAD11, DHRS1, AP2A2, STAT5A, PDZK1, FLNA, MDH1, KHK, GSR, NNT, LACTB, MAPK3, PDZK1IP1, PTPN4, GIT1, CYB5R3, ANXA5, ALDH6A1, LRRC9, ATP6V0A4, ACY3, TWF1, ATP5PB, RIDA, SHANK3, MYO7B, ALDOB, GMDS, CYCS, KDR, LDHB, SLC25A3, ANXA2, AEBP1, PRMT3, NAXD, ACSM2A, SHMT1, LRP2, ESYT1, NIPSNAP1, PDHA1, COMT, ACAT1, SLC25A5, ALDOA, ATIC, HIPK3, L2HGDH, ATP6V1B2, TMPRSS12, FLT1, ADH1C, USP20, PSMA2, ECI2, MYO1D, MAPK1, MPZL1, RPS10, BAIAP2L1, PCCA, LACTB2, SLC27A2, GPRC5C, EHHADH, ATP1A1, PRDX1, FNBP1L, GOT2, AFAP1L2, ARHGAP42, PIK3R1, UGT3A2, WDR1, RPSA, IFITM3, OSTF1, EPS8L2, MAPK7, DDR1, PTPRA, SLC22A1, CTNND1, CAT, NAPRT, GOLIM4, VCL, NDUFB7, MYH9, NDRG2, PRKCD, INMT, ATP9A, TRPV4, TEK, CYB5R1, TENT4B, VAC14, STAT1, TKFC, CDK1, FH, ATP6V1H, VTA1, GSTM1, OR10P1, GSTK1, ACOX1, ASS1, MAPK9, INPPL1, IRS2, PLCG1, ATP6V1A, PGAM1, VPS36, YES1, GPX1, IDH2, ARPC3, GPR75, ALDH1A1, TRAPPC1, DBI, PIPOX, ACP1, CYP4B1, HAO2, TKT, PGK1, NRP1
Column: table1.xlsx-Summary-Unnamed_7
Caption: Click here for additional data file

Paper: PMC8006202
